Gene lists read by software from the paper's tables and supplementary files (Rummagene). Names were converted to human gene symbols, whatever the organism studied; row order is not kept.

Genes (37): NRXN1, RASA1, WNT7A, THBS1, WARS1, STAB2, FZD4, ZMIZ1, NOX5, APOB, GREM1, PRSS23, CYP1B1, CXCR4, PRKX, ITGA5, HDAC7, HES1, FN1, FOXF1, TGFB2, CXCL12, BMP4, ZC3H12A, TBXT, SOX4, ZFPM2, MEIS1, CAV1, TIPARP, AMOT, JAG1, PROK2, CCM2, JAM3, LEF1, FGF1
Column: pone.0090272.s011.docx-0-Gene
Caption: gene products and vasculogenesis (Synonym: Vascular morphogenesis, GO:0001570, 557 gene products). Table 4 (and **Tables S4–S6 in File S1**)  Contains the Tables S4–S9. Table S4. Gene-genomic regions association table for GO term ‘blood vessel morphogenesis’ (HHT1); Table S5. Gene-genomic regions association table for the GO term ‘blood vessel development’ (HHT1); Table S6. Gene-genomic regions association table for GO term ‘vasculogenesis’ (HHT1); Table S7. Gene-genomic regions association table for GO term ‘vasculogenesis’ (HHT2); Table S8. Gene-genomic regions association table for GO term ‘vasculogenesis’ (HHT); and Table S9. Gene-genomic regions association table for GO term ‘blood vessel morphogenesis’ (HHT).(DOCX)  Click here for additional data file

Genes (41): STAB2, TBXT, TIPARP, MEIS1, ZFPM2, FOXO1, NRXN1, RASA1, HES1, THBS1, SOX4, ITGA5, LEF1, FGF1, CAV1, WNT2, APOB, NOX5, FOXF1, ZMIZ1, CXCL12, GREM1, WARS1, PROK2, HDAC7, TGFB2, ZC3H12A, BMP4, MEF2C, PRSS23, CCM2, JAG1, FN1, AMOT, JAM3, CYP1B1, WNT7A, CXCR4, CDH5, PRKX, FZD4
Column: pone.0090272.s011.docx-1-Gene

Genes (13): RASA1, TIPARP, PRSS23, TBXT, CAV1, ZMIZ1, WNT7A, AMOT, ZFPM2, CCM2, FOXF1, HDAC7, FZD4
Column: pone.0090272.s011.docx-2-Gene

Genes (14): CCM2, WNT7B, RASA1, TBXT, CAV1, SHH, ZFPM2, TIPARP, FOXF1, PRSS23, FZD4, CITED2, ZMIZ1, VEGFA
Column: pone.0090272.s011.docx-3-Gene

Genes (14): ZMIZ1, CITED2, CCM2, SHH, RASA1, FOXF1, HDAC7, FZD4, CAV1, TIPARP, VEGFA, PRSS23, ZFPM2, WNT7A
Column: pone.0090272.s011.docx-4-Gene

Genes (33): STAB2, THBS1, HDAC7, SOX4, CAV1, SHH, BMP4, TIPARP, FN1, WNT7A, FOXF1, MEIS1, CITED2, ZMIZ1, NRXN1, NRP1, HES1, CYP1B1, FZD4, ITGB1, FGF1, ANGPT2, LEF1, PROK2, APOB, CCM2, NR2F2, TGFB2, CXCL12, RASA1, ZFPM2, VEGFA, PRSS23
Column: pone.0090272.s011.docx-5-Gene

Paper: PMC3946172
